Source: Rummagene, which extracts columns of genes from supplementary tables. Genes are given as human symbols even where the study used another organism, and not in the table's order.

Genes (32): A1BG, A2M, ACTG1, AFM, AGT, AHSG, APOA1, APOA2, APOA4, APOB, APOC1, APOC2, APOC3, APOC4, APOD, APOE, APOF, APOH, APOL1, APOM, ATRN, B2M, BTD, C4BPA, CNDP1, LPA, ORM1, ORM2, SERPINA1, SERPINA3, SERPINC1, SERPINF2
Column: mmc1.pdf-3-Gene

Genes (27): C1QA, C1QB, C1QC, C1R, C1RL, C1S, C2, C3, C4A, C4B, C5, C6, C7, CA1, CD44, CD5L, CLU, CP, CPB2, CPN1, CPN2, F11, F12, F13A1, F13B, F5, F9
Column: mmc1.pdf-4-C4BPB

Genes (24): C8B, C8G, C9, CFB, CFD, CFH, CFHR1, CFHR2, CFI, CST3, DNAH3, ECM1, FBLN1, FCN3, FETUB, FGA, FGB, FGG, FLNA, FN1, GPX3, GSN, LGALS3BP, SERPINA6
Column: mmc1.pdf-5-C8A

Genes (10): IGFALS, IGFBP6, ITIH1, ITIH2, ITIH3, ITIH4, KNG1, LBP, LRG1, SERPINA4
Column: mmc1.pdf-8-IGKV1-12

Genes (25): AMBP, CD14, CFP, F2, GPLD1, KLKB1, LCAT, LUM, LYVE1, MASP1, MYH9, PGLYRP2, PLG, PPBP, PRG4, PTGDS, PZP, RBP4, SELENOP, SELL, SERPINA10, SERPINA5, SERPINF1, SERPING1, TF
Column: mmc1.pdf-9-FCGR3B

Genes (17): APCS, AZGP1, CLEC3B, GC, PON1, PROC, PROS1, SAA4, SERPINA7, SHBG, TFRC, TGFBI, TLN1, TPM4, TTR, VTN, VWF
Column: mmc1.pdf-10-SAA1

Genes (10): AMBP, APOA4, AZGP1, B2M, CD5L, CFD, CST3, IGFBP6, PTGDS, RBP4
Column: mmc1.pdf-11-Gene

Genes (38): A1BG, A2M, ACTG1, AFM, AGT, AHSG, APOA1, APOA2, APOA4, APOB, APOC1, APOC2, APOC3, APOD, APOE, APOH, APOL1, C4BPA, C4BPB, CD5L, CLU, CP, CPB2, CPN1, CPN2, F10, F12, F13A1, F13B, F5, F9, LPA, ORM1, ORM2, SERPINA1, SERPINA3, SERPINC1, SERPINF2
Column: mmc1.pdf-13-Mol_weight

Genes (30): C1QB, C1QC, C1R, C1S, C2, C3, C4A, C4B, C5, C6, C7, C8A, C8B, C8G, C9, CFB, CFD, CFH, CFHR1, CFHR2, CFHR4, CFI, EFEMP1, FBLN1, FGA, FGB, FGG, FLNA, FN1, SERPINA6
Column: mmc1.pdf-19-C1QA

Genes (26): AMBP, APCS, CFP, CLEC3B, F2, GC, GPLD1, KLKB1, LRG1, LUM, PGLYRP2, PLG, PON1, PROS1, PZP, RBP4, SAA2-SAA4, SELENOP, SERPINA10, SERPINA7, SERPINF1, SERPING1, TF, TTR, VTN, VWF
Column: mmc1.pdf-22-KNG1

Genes (11): AMBP, APOA4, CD5L, CFD, HP, HSPA8, KNG1, LRG1, LUM, RBP4, SERPINF1
Column: mmc1.pdf-23-Gene

Paper: PMC11284371
